Paper: PMC9154123
Gene lists read by software from the paper's tables and supplementary files (Rummagene). Names were converted to human gene symbols, whatever the organism studied; row order is not kept.

Column: ppat.1010003.s016.xlsx-DiffGenes_10hr-Gene_Symbol
Caption: observed and no enrichment of an IFN signature was noted in either dataset (see **S5 Table**)  Differential gene expression and GSEA for RNA-seq at 10 hours post infection.(XLSX)  Click here for additional data file
Genes (753): ABCG4, ABHD1, ACACB, ACRBP, ACTRT3, ACVR1, ADAMTS17, ADAMTSL2, ADAMTSL4, ADAP2, ADRA2B, ADRA2C, AFF1, AHRR, AJAP1, ALPK3, ALX3, AMH, AMY2B, AMZ1, ANGEL1, ANKRD1, ANKRD16, ANKRD2, ANKRD61, ANKRD9, ANO7, APBA1, APBA2, APBB1, APCDD1L, APPL1, ARHGAP40, ARL8A, ARNT2, ARSG, ARSJ, ASIC3, ASPHD1, ASPRV1, ATOH7, ATOH8, ATOSB, ATP1A3, ATP5MF-PTCD1, ATP7A, AZIN2, B4GALNT1, BACH1, BACH2, BCL3, BLOC1S4, BLTP3A, BMPR1A, BNIP5, BPNT2, BSN, BTN3A3, BTRC, BUB1B-PAK6, C16orf46, C17orf107, C1GALT1C1L, C1QTNF12, C2CD5, C6orf15, C8orf82, C9orf43, CACHD1, CACNA2D4, CADM1, CAPS2, CARMIL2, CATSPERQ, CBARP, CCDC170, CCDC33, CCDC61, CCDC7, CCDC80, CCDC83, CCL26, CCL5, CCNE1, CCNP, CD247, CD274, CD33, CD68, CD81, CD96, CDC34, CDH17, CDH18, CDHR5, CDIP1, CDK3, CDR2, CDRT4, CDT1, CDYL2, CEACAM1, CEBPB, CERS4, CFAP44, CHI3L1, CHRNA5, CIART, CILP2, CIMIP5, CIPC, CITED4, CKAP5, CLSTN2, CNBD2, CNKSR3, CNST, COL16A1, COL1A1, COL8A1, COLQ, CORO7-PAM16, COTL1, CPA4, CPD, CPQ, CR2, CRACD, CRAMP1, CREB5, CRIP2, CSDC2, CST6, CST7, CTRC, CTXN1, CUZD1, CXCL1, CXCL10, CXCL8, CXCR5, DAPP1, DDX51, DDX60, DENND1B, DEPTOR, DES, DHRS2, DHTKD1, DHX35, DIPK1B, DISP1, DISP2, DISP3, DKKL1, DLX3, DMGDH, DNAAF1, DNAJC6, DNASE1L2, DNLZ, DOP1A, DRC2, DTX4, DUS1L, DUSP9, DYDC2, DYNLL2, DZIP1L, EBF4, EBLN2, ECI1, ECM1, EDA, EFCAB13, EFCAB6, EHBP1L1, EID2, EID3, ELAVL1, EMILIN2, ENDOG, ENG, ENO4, ENPEP, ENTPD7, EPM2A, EPS8, ERP27, ESYT3, EVA1B, FAABTP, FAM131C, FAM167A, FAM178B, FAM50A, FAM89A, FAM89B, FAN1, FANK1, FBLN2, FBXL13, FBXO10, FBXO21, FCGBP, FCHO1, FCMR, FEM1B, FERMT3, FGF17, FGF18, FGFR3, FHOD1, FIZ1, FLI1, FLNA, FLRT1, FNDC10, FOXH1, FOXO3B, FOXQ1, FRAT1, FRMD6, FRMPD2, FRRS1, GALNT9, GALR2, GAPDHS, GAS7, GAST, GATM, GCLM, GDAP1, GDPD1, GFI1B, GGT1, GIP, GJB1, GLIPR1, GLIPR1L2, GLIS3, GLRX5, GNA15, GP1BB, GPCPD1, GPD1L, GPR135, GPR82, GPRIN1, GPRIN2, GPSM1, GPT, GRAMD1B, GRIN2B, GTPBP6, H1-10, H2BC12, H4C16, HDAC9, HERC3, HES4, HGH1, HIPK3, HKDC1, HLA-DMB, HOXA11, HOXB2, HPCA, HRAS, HS3ST1, HSPB3, HSPB8, IER5L, IFFO2, IFIT2, IFIT3, IFNL1, IFT54, IGF2R, IGFBP2, IL10RA, IL17RD, IL18, IL32, IL36RN, IL4I1, INF2, INKA1, INPP4B, INSL3, INTS2, INVS, IPPK, IQCH, IQGAP3, IQSEC2, IRF8, IRX3, ISY1-RAB43, ITGA2B, ITGBL1, ITPKA, ITPR1, ITPRIP, JAM2, JAM3, JCAD, KCNAB3, KCNJ11, KCNK15, KCNK7, KCNMB4, KCNQ2, KCTD15, KCTD7, KDM4A, KDM4D, KDM5C, KDM8, KIAA1217, KIAA1614, KIAA2013, KIF12, KISS1R, KLF7, KLHDC7A, KLHDC8A, KLHL15, KLHL3, KLHL31, KLHL8, KLK11, KMT2B, KRABD2, KRT16, KRT17, KRT20, KRT34, KRT7, LANCL1, LDLRAD2, LENG8, LETM2, LGR5, LIF, LIMD2, LPP, LPXN, LRATD1, LRRC66, LRRC73, LRRC75B, LSMEM1, LTB, LTK, LYG1, LYZ, MAD1L1, MAGEA2B, MAGI3, MAGIX, MAML2, MAP1A, MAP3K12, MAP7D1, MAPKAPK2, MCMBP, MDFIC, MEF2B, MESP1, MESP2, METRN, METRNL, MFAP5, MFSD12, MFSD6L, MICOS10-NBL1, MID2, MISP3, MMP14, MMRN2, MNX1, MORN3, MOSMO, MPND, MRAP, MREG, MSS51, MSX1, MTCL1, MTMR3, MTMR4, MTR, MTSS2, MTUS2, MUC2, MXD4, MYB, MYH15, MYH3, MYL7, MYL9, MYPOP, NAPSA, NBL1, NBPF11, NCAM1, NCOA3, NEK11, NEMP1, NENF, NES, NGEF, NLRP11, NOMO3, NPB, NPIPA3, NPIPA8, NPIPB4, NPIPB6, NPPA, NPPB, NR4A3, NRAP, NRIP3, NSMF, NT5DC2, NT5M, NTRK2, NUAK1, NUDT4B, NUP62CL, OAF, OASL, OBSL1, OLFML2B, OLFML3, OLR1, OR2W3, OR7D2, OSBP2, PADI2, PAG1, PALM2AKAP2, PAX8, PCDH12, PCDHAC2, PCDHGA10, PCDHGB2, PCDHGB7, PCK1, PCLO, PCNX4, PCSK5, PDCD1, PDE4B, PDE4D, PDE8B, PDK1, PDZK1, PFKFB3, PGP, PGPEP1, PHACTR1, PHF21A, PHGDH, PHLPP2, PI16, PIGX, PIK3AP1, PIKFYVE, PIM3, PITX1, PIWIL1, PKP1, PLA2G4F, PLA2R1, PLAC1, PLCG1, PLCH1, PLCH2, PLCXD2, PLEKHD1, PLEKHG1, PLEKHG3, PLEKHO1, PNPLA7, POF1B, POLR1A, POU2F2, POU5F1B, PPFIA4, PPM1L, PPP1R14B, PPP1R14D, PPP1R35, PPP1R9B, PPP2R3B, PPP6R1, PRDM10, PRDM6, PRKCD, PRKD1, PRKD3, PRKN, PRODH, PRR12, PRSS1, PRSS53, PSG5, PTCH1, PTGER4, PTGS2, PTH1R, PTMS, PTPRR, PURA, PWP2, RABL6, RAPGEF5, RASA3, RASGRF1, RASSF8, RBL2, REC8, REEP1, RELB, RELCH, RGPD5, RGPD8, RGS11, RHCE, RIBC1, RIC3, RIMBP3C, RIMKLA, RIPOR3, RMI2, RNF187, RNF32, ROPN1B, ROR1, RORC, RPS6KA6, RPSA2, RTN4R, RUMY3, RUNX3, SAC3D1, SAMD10, SAP30L, SCEL, SCG2, SCUBE1, SDCBP2, SDK2, SEC24A, SEL1L, SERPINA5, SEZ6, SGK2, SGPP1, SGSM2, SH2B2, SH2D7, SH3GL2, SH3TC2, SHANK3, SHBG, SHC3, SHD, SHF, SHISAL2A, SIGLEC15, SIPA1L2, SIX2, SLC15A3, SLC22A11, SLC22A15, SLC25A27, SLC29A4, SLC30A3, SLC34A3, SLC35D1, SLC35G5, SLC38A2, SLC40A1, SLC47A2, SLC4A8, SLC5A1, SLC66A2, SLC6A12, SLC6A7, SLCO2B1, SLFNL1, SMARCAL1, SMIM10L2A, SNCAIP, SNPH, SNTA1, SNX19, SOX30, SP4, SPATA19, SPATA31H1, SPDYE2, SPDYE21, SPMAP2, SPNS2, SPON1, SRCIN1, SRM, SSBP4, SSPN, SSU72, ST3GAL5, ST6GALNAC1, ST6GALNAC2, ST6GALNAC3, ST8SIA1, STAB1, STAT4, STEAP4, STK36, STRA6, STRIP2, STYK1, SULT1C2, SUSD4, SYNE1, SYNGR3, SYNJ1, SYTL3, SYTL5, TAF10, TAGLN, TBC1D22B, TBC1D3B, TBC1D3K, TBKBP1, TBX1, TBX19, TET2, TEX14, TEX2, TGFBR3L, THAP11, TIMP4, TINCR, TMEM168, TMEM176A, TMEM238, TMEM265, TMEM86A, TMPPE, TMT1A, TMTC4, TNFRSF10C, TNFRSF6B, TNFRSF9, TNFSF10, TNIK, TNK2, TNNI2, TOGARAM1, TPGS1, TRABD2B, TRAF1, TRAK2, TRANK1, TRAPPC11, TRIB2, TRIM3, TRIM6-TRIM34, TRPC1, TSHZ2, TSPAN2, TSPAN33, TSPYL4, TSR3, TSSK4, TTC28, TTC33, TTC6, TUBA8, TXNDC5, TXNIP, UBALD2, UBASH3B, UBD, UBE2M, UBXN6, UNC80, USH1G, USP24, USP26, USP37, VEGFA, VEGFB, VGF, VPS26B, VWA1, VWA2, VWA5A, WDR11, WDR19, WDR35, WDR93, WFIKKN1, WNT6, WNT7B, WNT8B, WNT9A, XDH, XPR1, XYLT1, YBX3, YOD1, ZACN, ZBED6, ZBTB46, ZBTB47, ZC3H12B, ZC3H12C, ZDHHC17, ZFYVE1, ZGLP1, ZNF154, ZNF221, ZNF222, ZNF224, ZNF225, ZNF23, ZNF235, ZNF280A, ZNF282, ZNF302, ZNF316, ZNF398, ZNF41, ZNF462, ZNF491, ZNF512B, ZNF516, ZNF518B, ZNF528, ZNF577, ZNF658, ZNF777, ZNF778, ZNF792, ZNF81, ZXDA

Column: ppat.1010003.s013.xlsx-Sheet1-Gene_Name
Caption: siRNA sequences.(XLSX)  Click here for additional data file
Genes (7): B3GAT3, CD151, CSK, MGAT1, RALGAPB, STAT1, STAT2

Column: ppat.1010003.s015.xlsx-DiffeGenes_48hr-Gene_Symbol
Caption: Differential gene expression and GSEA for RNA-seq at 48 hours post infection.(XLSX)  Click here for additional data file
Genes (1359): ABAT, ABCA5, ABHD1, ABHD13, ABHD17A, ACADSB, ACO1, ACOT1, ACOX2, ACVRL1, ADAM32, ADAMTSL2, ADAR, ADAT2, ADGRB1, ADGRE5, ADH1C, ADPRHL1, AGO2, AGR2, AHRR, AJM1, AJUBA, AKAP12, AKAP13, AKAP19, AKR1C2, ALDH1A1, ALDH3B2, ALDH4A1, ALDH9A1, ALG10B, ALKBH7, ALOXE3, AMACR, AMOTL2, ANGPT1, ANKRD1, ANKRD6, ANLN, ANO7, ANP32E, ANTKMT, ANXA1, ANXA13, ANXA2, AP5M1, APBA1, APOBEC3B, APOBEC3D, APOBR, APOC2, APOL1, APOL2, APOL3, APOL6, AQP3, AQP6, ARAP2, ARB2A, AREG, ARF4, ARHGAP11A, ARHGAP23, ARHGAP42, ARHGDIB, ARID3A, ARL10, ARL14, ARL6IP5, ARSI, ASAH2, ASAH2B, ASAP1, ASB9, ASCL2, ASCL5, ASPH, ATF3, ATG9B, ATOH8, ATP10B, ATP2A3, ATP5F1D, ATP6V1B1, ATXN7, AUNIP, AURKA, AURKB, AUTS2, AVPI1, AXIN2, AXL, AZI2, B2M, B3GAT2, B4GALNT3, BAHCC1, BAIAP3, BAMBI, BATF2, BAZ2A, BBS1, BBS4, BCL11A, BCL2L15, BCL6, BEND3, BFSP1, BHLHE41, BIRC3, BIVM, BMAL1, BMP4, BMPR2, BNIPL, BORA, BORCS7, BPIFB1, BRAT1, BRCA2, BSCL2, BST2, BTC, BTN2A1, BTN2A2, BTN3A1, BTNL9, C11orf71, C15orf61, C16orf46, C1orf53, C2orf72, C2orf81, C4BPB, C6orf141, C8orf44-SGK3, CA12, CA2, CA9, CACHD1, CACNG6, CADPS, CALB1, CALCOCO2, CALR, CALY, CAMK2D, CAPN15, CAPN5, CAPN9, CAPS, CASD1, CASKIN1, CASP8, CATSPER1, CATSPERQ, CAV1, CAV2, CBR3, CCBE1, CCDC12, CCDC122, CCDC154, CCDC17, CCDC183, CCDC34, CCDC69, CCDC83, CCDC85B, CCL5, CCN1, CCN2, CCND3, CD22, CD274, CD37, CD55, CD68, CD7, CDC25C, CDCA2, CDCA5, CDCA8, CDH15, CDH17, CDH7, CDHR4, CDK17, CDK2, CDK3, CDKN3, CEACAM1, CENPA, CENPS-CORT, CEP152, CERK, CERS4, CES1, CES4A, CFAP69, CFB, CFD, CFDP1, CFLAR, CFP, CHIC1, CHMP5, CHRNE, CHST13, CIART, CIDEB, CKAP2L, CKS1B, CLDN3, CLDN6, CLDND1, CLEC11A, CLEC18C, CLIP2, CLRN3, CMKLR2, CMPK2, CMTM4, CMTR1, CNFN, CNIH3, COL10A1, COL16A1, COL18A1, COL1A1, COL28A1, COL6A1, COLEC12, COLQ, COMMD3-BMI1, COMMD8, COMTD1, CORO7-PAM16, COX11, COX16, COX6B2, CPAMD8, CPE, CPLX1, CPPED1, CRABP2, CREB5, CREBRF, CRIPTO, CROT, CRPPA, CSF1, CSRNP1, CSRP1, CST7, CTSV, CTU2, CTXN1, CXCL1, CXCL10, CXCL11, CXCL2, CXCL3, CXCL5, CXCL8, CYFIP2, CYP2E1, CYP2S1, CYP46A1, CYTH3, DAPP1, DAXX, DBF4B, DBH, DCLRE1C, DDC, DDI2, DDIAS, DDIT3, DDR2, DDX60, DDX60L, DEPTOR, DHRS2, DHRS3, DHX58, DIRAS2, DISP2, DKK1, DLGAP5, DLL4, DMAC2L, DMC1, DMKN, DNAAF8, DNAH10, DNAH17, DNAJA1, DNAJB4, DNAJC25-GNG10, DNASE1L2, DNLZ, DNPH1, DOCK3, DRP2, DTD2, DTWD1, DTWD2, DTX3L, DUSP1, DUSP10, DUSP28, DUSP4, DUSP5, DUSP6, DUSP8, DYNC2H1, DYNC2I1, ECHDC3, ECM1, ECT2, EDN1, EEF2, EFCAB6, EFEMP2, EGF, EGR1, EGR2, EGR3, EHF, EIF1AY, EIF2AK2, EIF3CL, EIF3F, EIF3J, EIF3L, EIF4B, EIF4EBP3, EMC2, EME2, EML5, EMP1, EMP3, ENDOG, ENPEP, ENPP4, EPHA2, EPHX2, EPM2A, EPN1, EPPK1, EPSTI1, ERAP1, ERBIN, EREG, ERFE, ERRFI1, ERVMER34-1, ETFRF1, ETS1, ETV4, ETV7, EVA1B, EVA1C, EXO1, EXOC3L1, EXOSC4, F12, F8A3, FAAP20, FABP1, FABP3, FAIM2, FAM107B, FAM167A, FAM171A1, FAM171B, FAM193B, FAM199X, FAM234B, FAM3B, FAM3C, FAM47E, FAXDC2, FBLN1, FBLN2, FBN1, FBN3, FBP1, FBXL15, FBXO30, FBXO32, FBXO39, FBXO6, FBXO9, FCMR, FDXACB1, FER1L6, FGF17, FGF7, FGFBP1, FGFR3, FHL2, FHL3, FIBCD1, FLNA, FLNC, FLT3LG, FLT4, FLVCR2, FMC1-LUC7L2, FMR1, FNDC11, FOS, FOSB, FOSL1, FOXD4, FPGT-TNNI3K, FRA10AC1, FRK, FRMD5, FRMPD2, FRRS1, FRS3, FSCN2, FSD2, FSTL4, FURIN, GABRP, GADD45B, GAL3ST2, GALNT4, GALNT9, GAMT, GAS7, GASK1B, GATD3, GBP1, GBP2, GBP3, GBP4, GCC2, GCNT2, GCNT3, GCOM1, GDF9, GEM, GIMAP2, GIPC2, GJB1, GJB3, GLI2, GLMN, GLTP, GMPR, GNB1L, GNB4, GNG10, GNG13, GNG2, GOLGA4, GOLIM4, GOSR2, GPAT3, GPER1, GPLD1, GPNMB, GPR155, GPR160, GPR179, GPR19, GPR3, GPRASP2, GPRC5A, GPT, GPX1, GRAMD1B, GRB7, GRHL1, GRHL3, GRIN3B, GRIP2, GRK4, GRM6, GSDMA, GTF2IRD2B, GTPBP1, GTPBP2, GUCY2C, GULP1, H1-0, H1-2, H2AC18, H2BC18, H2BC21, H4C14, HASPIN, HDAC4, HDHD2, HDIP1, HEATR5A, HECTD2, HECW1, HEG1, HELZ2, HERC5, HERC6, HERPUD1, HHLA1, HINT1, HIVEP1, HIVEP2, HLA-B, HLA-C, HLA-E, HLA-F, HMGB2, HMGCS2, HNRNPA2B1, HOXA3, HOXB2, HOXB5, HOXC6, HOXC9, HRC, HS3ST1, HSD3B1, HSD3B7, HSH2D, HSP90B1, HSPA5, HTN1, HTRA1, HYAL1, ICAM1, ICAM2, IDH1, IER3, IER3IP1, IFI16, IFI27, IFI27L1, IFI35, IFI44, IFI44L, IFI6, IFIH1, IFIT1, IFIT2, IFIT3, IFIT5, IFITM1, IFITM2, IFITM3, IFRD1, IGF2, IGFL2, IGSF22, IL15, IL15RA, IL16, IL17D, IL1R2, IL1RN, IL22RA1, IL23A, IL2RG, IL32, IL6R, INPP1, INPP4B, INTS2, IPMK, IQCN, IQGAP2, IQSEC2, IRF1, IRF7, IRF9, ISG15, ISG20, ISX, ISY1-RAB43, ITCH, ITGA3, ITGAX, IYD, JAM3, JAZF1, KBTBD3, KBTBD6, KBTBD7, KBTBD8, KCNE3, KCNE4, KCNIP3, KCNIP4, KCNJ12, KCNJ5, KDM4D, KIAA0040, KIAA0825, KIAA1614, KIF12, KIF17, KIF1A, KIF26A, KIF2C, KIFC3, KLF12, KLF2, KLF4, KLHL24, KLHL3, KLK1, KLK10, KLK5, KLK6, KLK7, KLRC3, KNDC1, KNSTRN, KRABD5, KRT10, KRT13, KRT17, KRT20, KRT7, KRT80, L3HYPDH, LAG3, LAGE3, LAMA1, LAMA2, LAMA3, LAMB3, LAMC1, LAMC2, LAMP3, LAP3, LARP7, LASP1NB, LAT2, LBHD1, LCK, LCN2, LDHA, LDHD, LDLR, LDLRAD2, LEAP2, LFNG, LGALS1, LGALS3BP, LGALS7, LGALS7B, LGALS8, LGALS9, LHX4, LHX6, LIAT1, LIG4, LIME1, LIN7C, LIPA, LIPG, LIPH, LITAF, LMO7, LNX1, LONRF2, LOXL4, LPP, LRATD1, LRFN1, LRMDA, LRP4, LRRC45, LRRC58, LSM8, LSMEM1, LY6D, LY6E, LY6G6C, LYPD3, LYRM7, LYST, MACROD1, MAFF, MAGI1, MALL, MAML1, MAN2A1, MANF, MAP3K10, MAP3K5, MAP7D1, MAP7D2, MARCKS, MASP2, MASTL, MATCAP2, MB, MBD5, MBLAC2, MCL1, MCMDC2, MDGA1, MDH1B, ME2, MED30, MEF2B, MEIOC, METRN, METTL22, MEX3D, MFNG, MFSD8, MGAT4C, MICOS10-NBL1, MMP13, MMP23B, MMP24, MMRN2, MND1, MOB3B, MON2, MORF4L2, MOSPD1, MPND, MREG, MROH7, MRPL41, MRPL53, MRPS18C, MSANTD3, MSANTD3-TMEFF1, MSI2, MT-CO3, MT1E, MT1X, MT2A, MTFR2, MTHFS, MTMR6, MTMR8, MTURN, MUC12, MUC13, MUC2, MUC20, MUC5AC, MUCL3, MX1, MX2, MXD1, MXD4, MXRA5, MYADM, MYD88, MYEOV, MYH15, MYO1F, MYOM1, MYZAP, MZT1, MZT2A, MZT2B, NAALADL2, NAB2, NAF1, NAGPA, NAMPT, NANOS1, NARS2, NBEA, NBPF1, NCAPH, NCOA7, NDUFC2, NDUFC2-KCTD14, NEDD4L, NEDD8, NEIL1, NEK2, NEK3, NEU4, NFATC1, NFKBIA, NICOL1, NLRC5, NME3, NMI, NNT, NOP53, NOTUM, NOX1, NOXA1, NPC1, NPDC1, NPIPA2, NPIPA3, NPIPA5, NPIPB6, NPW, NPY4R, NPY4R2, NQO1, NR1D1, NR1D2, NR4A1, NR4A2, NR4A3, NR5A2, NRAP, NREP, NT5DC2, NT5E, NTN4, NTN5, NUAK1, NUAK2, NUB1, NUCB2, NUDT3, NUP50, NUPR1, NUSAP1, NUTM2A, NUTM2E, OAS1, OAS2, OAS3, OASL, OBSL1, OGFR, OGFRL1, OPTN, OR2A7, OSBPL3, OSBPL6, P4HB, PABIR3, PACSIN1, PADI2, PAPSS2, PAQR8, PARP10, PARP12, PARP14, PARP6, PARP9, PAX8, PBK, PBX3, PCDH7, PCDHAC2, PCDHB13, PCDHB14, PCDHGB2, PCK1, PCMTD2, PCNX1, PCNX2, PDE1C, PDE3B, PDE4B, PDE9A, PDF, PDGFRB, PDZD2, PEA15, PEDS1-UBE2V1, PELI2, PER1, PGAP1, PGCKA1, PHF1, PHF11, PHGDH, PHKG1, PHOSPHO2, PHYHIP, PI4K2B, PIK3R2, PIM1, PIMREG, PITX1, PIWIL4, PKD1, PKD1L2, PKIB, PLA2G10, PLA2G4F, PLAAT2, PLAAT4, PLAUR, PLB1, PLEKHA4, PLEKHG6, PLEKHO1, PLG, PLGLB2, PLK2, PLK3, PLPP1, PLSCR1, PM20D2, PML, PMP22, PNPLA8, PNPT1, POC5, POU5F1B, PPIB, PPM1K, PPP1R12A, PPP1R14C, PPP1R15A, PPP1R3F, PPP3CC, PPT1, PRAP1, PRDM1, PRKAR2B, PRMT6, PRNP, PROM2, PROX1, PRR7, PRRG3, PRSS1, PRSS22, PRSS36, PSCA, PSG4, PSMA5, PSMB8, PSMB9, PSME1, PSME2, PSORS1C1, PTAFR, PTCH2, PTGS2, PTMA, PTPN12, PTPRR, PTPRS, PTRH1, PTTG1, PYURF, QKI, QSER1, RAB26, RAB30, RAB3IL1, RAB40B, RAB4A, RAB8A, RAB8B, RAET1E, RAET1L, RAG1, RAMACL, RAMP1, RASD1, RASGRF1, RASGRF2, RASGRP3, RASL11A, RASSF10, RBBP8NL, RBCK1, RBM14-RBM4, RBM7, RBMS2, RBPJ, RC3H1, RDX, REC8, REG4, RELB, RETREG1, RGCC, RGS11, RGS2, RIDA, RIGI, RIMBP3, RIMBP3C, RIMKLB, RNASE10, RNF103-CHMP3, RNF112, RNF125, RNF144B, RNF152, RNF19A, RNF19B, RNF213, RNF31, ROM1, RORA, RPL17-C18orf32, RPL18, RPL23, RPL3, RPL5, RPL6, RPS3A, RPS5, RPS6KA6, RPS8, RPSA2, RPUSD1, RRM2, RSAD2, RSRC2, RTN4R, RTP4, RUFY4, RUMY1, RUMY3, RUMY4, S100A2, S100P, SACK1A, SAMD4A, SAMD5, SAMD9, SAMD9L, SAMHD1, SAP30, SAP30L, SBDS, SCAND1, SCEL, SCN5A, SCRIB, SCUBE1, SCX, SDCBP2, SEC16B, SEC31A, SECTM1, SELENBP1, SERPINB8, SERPINE1, SERPINE2, SERTAD3, SERTAD4, SESN3, SGK1, SGK2, SGO1, SGPP1, SH2D5, SH3BGRL, SH3TC2, SHC1, SHC3, SHD, SHFL, SHISA5, SIGLEC10, SIK1, SIVA1, SIX2, SKA2, SLAIN2, SLC12A2, SLC13A4, SLC15A2, SLC15A3, SLC16A10, SLC16A4, SLC16A8, SLC16A9, SLC22A23, SLC23A3, SLC26A1, SLC2A1, SLC2A12, SLC2A3, SLC2A9, SLC34A3, SLC35A3, SLC38A2, SLC39A10, SLC3A2, SLC44A3, SLC5A2, SLC60A1, SLC6A20, SLC6A7, SLC71A1, SLC9A2, SLC9A4, SLCO3A1, SLX1B, SMAD6, SMAD9, SMIM1, SMIM5, SMTNL2, SMYD5, SNCAIP, SNCG, SNRPE, SNW1, SNX18, SOWAHA, SOX9, SP100, SP110, SP140L, SP3, SP4, SP5, SPA17, SPAG1, SPATA12, SPATC1, SPATS2L, SPDYE10, SPHK1, SPICE1, SPIN3, SPINK4, SPNS3, SPTSSB, SQSTM1, SRD5A1, SRGAP2B, SRMS, SRPK3, SRSF8, ST20-MTHFS, ST3GAL4, ST6GAL1, ST6GALNAC2, ST6GALNAC3, ST8SIA1, STAT1, STAT2, STEAP1, STEAP2, STK17A, STK39, STMP1, STON1, STRC, STX1B, STYX, SUGCT, SULT1C2, SUMF1, SUSD2, SYCP2, SYNE1, SYNGR3, SYNGR4, SYT12, SYTL2, TAF13, TAF9B, TAGLN, TAP1, TAP2, TAS2R38, TBC1D10C, TBC1D3I, TBX2, TBXA2R, TCHH, TDRD6, TDRD7, TENT5A, TENT5B, TEX19, TEX22, TF, TFAP2E, TFF1, TFF3, TGFBR1, TGIF2, TGIF2-RAB5IF, THBS2, THEMIS2, THOC2, THSD4, TIMP1, TINAGL1, TINCR, TIPE3, TLCD3B, TLCD4, TLE4, TLR3, TLX1, TM4SF1, TM9SF3, TMED7-TICAM2, TMEFF1, TMEM106A, TMEM160, TMEM198, TMEM236, TMEM238, TMEM265, TMEM37, TMEM52B, TMEM65, TMEM92, TMPRSS3, TMPRSS5, TMSB10, TNC, TNFAIP2, TNFAIP3, TNFRSF10D, TNFRSF12A, TNFRSF18, TNFRSF1A, TNFRSF9, TNFSF10, TNFSF12-TNFSF13, TNNT2, TNS4, TP53INP1, TP53INP2, TPGS1, TPH2, TPM1, TPM4, TRANK1, TRAPPC5, TRAPPC6A, TREX1, TRIM14, TRIM21, TRIM22, TRIM25, TRIM34, TRIM38, TRIM47, TRIM5, TRIM56, TRIM6-TRIM34, TRIM69, TRIM73, TRIM74, TRIP13, TRMT61A, TROAP, TRPM5, TRPV3, TRPV6, TSC22D1, TSC22D2, TSG101, TSLIG3B, TSPO, TSPOAP1, TTK, TTPA, TUBB3, TUBB6, TUFT1, TVP23C-CDRT4, UBA7, UBASH3B, UBE2C, UBE2D1, UBE2L6, UBE2S, UBE2T, UBL3, UBR5, UBXN6, UGT1A10, UGT2A1, UHMK1, ULBP2, UNC93B1, UPK1A, URGCP-MRPS24, USP18, USP53, USP9Y, VCL, VEPH1, VMO1, VPS9D1, VSIG10L, VSIR, VWA2, WARS1, WASHC4, WBP11, WHAMM, WNT4, WWC2, XAF1, XKR5, XKRX, YAF2, YPEL4, YY2, ZACN, ZBTB43, ZC3H12B, ZC3H12C, ZC3HAV1, ZCCHC12, ZCCHC2, ZCCHC7, ZCRB1, ZCWPW2, ZDHHC20, ZEB1, ZFP30, ZFP36, ZFPM1, ZG16B, ZGLP1, ZMAT2, ZMAT3, ZMYND15, ZNF124, ZNF132, ZNF165, ZNF20, ZNF207, ZNF274, ZNF276, ZNF296, ZNF30, ZNF430, ZNF461, ZNF503, ZNF525, ZNF540, ZNF549, ZNF600, ZNF668, ZNF696, ZNF785, ZNF827, ZNF837, ZNFX1, ZNHIT2, ZNRF2, ZRSR2, ZWINT, ZYX
